Paper: PMC5645412
Gene lists read by software from the paper's tables and supplementary files (Rummagene). Names were converted to human gene symbols, whatever the organism studied; row order is not kept.

Column: 41467_2017_1151_MOESM4_ESM.xlsx-Sheet1-Gene_Symbol
Caption: Supplementary Data 1
Genes (108): ACACA ANXA2 ATM AUNIP BARD1 BRCA1 CAMK2D CCDC180 CCNB1 CDC20 CDK1 CKAP4 CRY1 DBT DDB1 DDX17 DDX3Y EEF1A1 EEF1G EEF2 ENO1 FANCD2 FANCI FN1 GAPDH GPX1 GPX4 GTF3C3 H4C1 HADHA HHIP HNRNPH1 HNRNPL HNRNPU HSPA1A HSPA1L HSPA2 HSPA4 HSPA5 HSPA8 HSPA9 KDM1A KIF2A KIF2C KLHL15 KPNA2 MCM6 MRE11 MRPL39 MSH2 MSH3 NPM1 PARP1 PCNA PELO PLK1 PPFIA1 PPP2R1A PPP2R2A PRDX1 PRDX2 PRKDC PYCR1 PYCR2 RAD50 RFC4 RPA1 RPL11 RPL23 RPS14 RPS2 RPS20 RPS3 RPS4X RPS5 RUVBL1 RUVBL2 SEH1L SERBP1 SLC25A4 SLC25A5 SMC2 STEEP1 STUB1 SYNCRIP TMPO TOP1 TOPBP1 TRIM28 TRIM72 TRIP13 TUBA1A TUBB TUBB2A TUFM UBA52 USP11 USP7 USP9X VARS1 VIM VPS11 VPS16 WDR11 YWHAB YWHAE YWHAQ ZNF516

Column: 41467_2017_1151_MOESM5_ESM.xlsx-Sheet1-Gene_Symbol
Caption: Supplementary Data 2
Genes (150): ACACA ACTA2 ACTB ACTBL2 AHCYL1 AHCYL2 AIFM1 ANAPC1 ANAPC7 ANXA2 AP3D1 ARMCX3 AUNIP AURKA BAG2 BAG5 BCKDHA CAD CCT2 CCT3 CCT5 CCT6A CCT8 CDC23 CDC45 CDK4 CDKN2A CKAP2 COPA COPB1 COPB2 COPG1 COPG2 CTPS1 CYFIP1 DBT DCAF7 DDB1 DNA2 DNAJA1 DNAJA2 EEF1A1 EEF1A2 EEF2 EIF4A1 ELP1 EMD FBXO30 FLNC FXR1 GRWD1 GTF3C1 GTF3C3 HAT1 HK3 HNRNPF HNRNPH1 HNRNPM HSPA1A HSPA1L HSPA4 HSPA5 HSPA8 HSPA9 HSPD1 HSPH1 ILK KIF5B MAPK1 MCM4 MDN1 MRE11 MSH6 MYH10 MYH11 NDUFS1 NPM1 NUP107 NUP133 NUP155 NUP160 NUP188 NUP205 NUP85 NUP93 NUP98 PCNA PHGDH PLOD3 PNMA2 POLDIP2 POLR2B PPP2CA PPP2R1A PPP2R1B PPP2R2A PPP2R2B PPP2R2D PRDX1 PRDX2 PRDX4 PRKDC PRMT5 PSMD2 PYCR1 PYCR2 PYCR3 RAD50 RANBP6 RBBP4 RBBP7 RCN2 RNH1 RPN1 RPS14 RPS16 RPS3 RUVBL1 RUVBL2 SDHA SDHB SF3B3 SIRT7 SLC25A13 SLC25A3 SLC25A6 SMC2 SMC4 SNRNP200 TCP1 TIPRL TP53 TRAF7 TUBA1C TUBA4A TUBB TUBB1 TUBB4B TUFM TXN USP11 USP7 USP9X VBP1 VPS11 VPS39 VPS52 WDR77 YWHAE ZBED4
